Paper: PMC4709773
Source: Rummagene, which extracts columns of genes from supplementary tables. Genes are given as human symbols even where the study used another organism, and not in the table's order.

Column: SCI2016-2809192.nxml--Gene_name
Caption: Tables 1 and **2**  Stress-responsive, intracellular signaling proteins. H, heavy; L, lightRRAS2; RRASMAP2K3; MAP2K6NAMPTPDIA4HSP90B1HYOU1HSPA5PPP3R1HPCAL1; HPCACRELD2USP5COPS2COPS3KANK2
Genes (11): COPS2 COPS3 CRELD2 HSP90B1 HSPA5 HYOU1 KANK2 NAMPT PDIA4 PPP3R1 USP5
